Paper: PMC10011611
Source: Rummagene, which extracts columns of genes from supplementary tables. Genes are given as human symbols even where the study used another organism, and not in the table's order.

Column: LSA-2022-01806_TableS1.docx-0-gene
Genes (511): GADL1, KAZN, CLSTN2, ACTN2, FBN1, BMPER, SMAD1, TPM3, COL1A2, DEPTOR, ADAM23, MEGF10, PLIN4, SOX5, PLIN1, ITGAL, FLRT2, SESN1, IGFBP7, FYB1, SH3RF1, FLT1, MYL11, FER, NRG3, GRIK4, LRRTM4, FRMD4B, DOCK2, F13A1, ATP1B4, ADAMTSL3, KALRN, GGT7, FILIP1L, KCNMA1, MAML2, PITPNC1, TSHZ2, COLEC12, SH3PXD2A, AMOTL1, CLMN, FAM184B, DOCK8, MFAP5, PGM5, ENG, SLC16A12, CSF1R, CSGALNACT1, TC2N, MLF1, THSD7A, TMEFF2, PDZRN4, INPP4B, OLFML2B, LDB2, P4HA1, DOCK9, MME, RASSF4, BMP5, FRMD4A, ACACB, PIK3R5, PIEZO2, ASTN2, TNXB, USP54, MLXIPL, ANKRD44, SELENOP, SMOC2, SLCO2B1, ADGRB3, PKHD1L1, AMPD1, ATP8B4, XPO4, PPP1R3A, MYL1, SYTL3, STXBP6, KCNQ5, PECR, SLC18A2, STAB2, LRRC2, CDH4, EBF1, CPA3, TPM1, SIK2, TMEM178B, ADGRL4, SCN7A, SAMD3, CHN1, IRAG1, ADIPOQ, COL4A2, PAX7, COL4A4, PREX2, LRRK2, IL18R1, NOS1, LHFPL6, MAN1A1, PRKAR2B, MYH2, ARHGAP31, FHL5, ZNF385D, RGS13, TECRL, DNAH11, MUSK, RBPMS, RRAD, PTPRM, GRK3, PIP4K2A, MDM2, NALF1, CCND3, EFCAB7, SLC16A7, MS4A2, ELOVL5, TFPI, ALOX5, HPGDS, ERG, COL21A1, RHOJ, ETS1, THEMIS, ATRNL1, MS4A4E, BCL11B, FREM2, TNNT1, ZSWIM6, MDFIC, RGS5, KIAA1549, CALD1, ADH1B, PPFIBP1, MCTP2, KANK1, RELN, RIF1, FOXO1, GUCY1A2, MYOM3, APBB1IP, SYT1, PNPLA2, TNNT3, ADRA1A, ABCA9, PFKM, DCLK1, ST6GALNAC3, ST8SIA1, ARPP21, CPM, KIT, TNS1, LRP1B, MAST4, RBM47, DENND2C, MRC1, CA3, SYTL2, PON2, ITK, EPS8, TMTC2, SVEP1, ANO2, LMO4, LILRB5, NTM, BEST3, RBPJ, PLCE1, ABCA10, TENM4, ARL15, TRHDE, TRIM55, DYNC1I1, GPAM, GNA14, VAV3, UCK2, CD96, FABP4, PROX1, SPATS2L, ARHGAP28, TMEM132C, PYGM, SKAP1, COL4A3, GATA2, ACSL1, NOX4, SLC9A9, FBXL7, MS4A6A, PPARG, ACTN3, CCDC85A, ELMO1, MYBPC1, VWA5A, BMP2K, CAMK1D, MYH7B, ITGBL1, EPAS1, CRIM1, EXOC6, ABI3BP, PLXNA4, TLN2, STK32B, PPP1R14C, GALNT18, DACH1, EFNA5, RTN1, NKAIN3, IQGAP2, PPP1R9A, SPECC1, STOX2, MYO1B, AQP7, DOCK10, PID1, FLT4, COL15A1, NEGR1, SDK1, CADM2, NOTCH3, CACNB2, NAV2, LGR5, P2RY14, ESRRG, DOCK5, MAMDC2, PDE3B, CCR3, PCED1B, ABCA8, CDC42EP3, PPP2R2B, EMCN, ENO3, PARP8, RBFOX1, TP63, SH3RF2, CACNA1C, PHTF2, MYOM1, CAMK4, MYH7, ITGA9, PKP4, ADAP2, SYNPO2, NTN1, PARD6G, DLC1, CD2, PTPRB, TNNC2, GPM6A, PHKA1, DCN, STAB1, UNC13C, GSN, SNTG2, NCAM1, ADAMTS12, SLC1A3, ROBO2, ZEB2, PLCB4, PRKD1, IKZF1, DAPK1, NRP1, SPARCL1, GYG2, TNNI2, USP13, CD163L1, AFF3, EGFLAM, PRUNE2, RHOBTB1, PRKCB, ELK3, SLC8A1, RUNX1, COBLL1, SLC7A6, MGLL, TNFAIP8, TPD52L1, KCND2, AGL, HSPG2, CNKSR3, MYBPC2, ASB18, ITGA11, LSAMP, LAMA4, MYLK4, KCNAB1, GALNT17, PDE1A, ADGRF5, TPSB2, FN1, MAGI1, ACTA2, PPM1H, FYN, CDK15, RIPOR2, GAS2, MECOM, DIPK2B, PLIN5, EEPD1, ATP2A1, FLNB, RIPOR3, OSBPL6, RASGRF2, COL6A3, FLI1, ITGA6, CHST11, RUNX1T1, LPL, VWF, EGF, KCNN3, CALCR, ZNF521, NAV1, CD44, SLC24A3, ACER3, ITSN1, COL19A1, STX3, MMRN1, CCDC88C, PSTPIP2, LRMDA, CARD11, SGCD, CD36, FRMD3, RESF1, SIGLEC1, GRK5, SHANK3, LYVE1, MPP7, MYOT, HRH1, PTGER3, MYOZ2, PGM1, CCDC80, VKORC1L1, PLXDC2, CYYR1, PDE3A, NLGN4X, SCD, SYK, ABLIM3, PLEKHG1, NCAM2, RCAN2, ZNF385B, SLC7A2, ENPP3, GSE1, NEDD4, EGFR, FAM13C, SLFN12L, PLA2G4C, HPGD, FASN, NALCN, NTN4, MYL3, MYL2, ATP2A2, BACE2, MYH11, TBXAS1, TNNI1, MYRIP, PDLIM3, BTNL9, EHBP1, CASQ2, SLIT3, DNM1, PDE1C, GRAP2, TOX, CD247, NRP2, ALPK2, NOVA1, ATP2B2, RNLS, SGK1, MEIS2, LMOD2, LGMN, ADARB1, GPC6, UST, TULP4, PTPRE, EPHB1, CTNND2, COL5A3, XIRP2, EBF2, KIAA1671, HDC, HMCN1, NEB, MCTP1, IL7R, MYO1F, MYLK3, RGL1, RAB27B, SCN9A, KLHL4, MAOA, PDZD2, P2RX1, PXDN, PTPRC, ITGA4, TLL1, DAB2, COL12A1, STARD13, EGFL7, TPO, MYH1, PECAM1, TNFAIP2, ART3, GUCY1A1, RASAL2, STAT4, MYOZ1, EMB, VIT, KCNQ1, SEMA5A, ARHGAP6, LIPE, PDGFRB, LAMA2, PDGFC, RHEX, LRRC39, PFKFB1, SORBS2, CLCN5, NEK10, CKMT2, COL3A1, HMCN2, CD163, ARHGAP15, MGST1, NFASC, RGS6, ABCA6, TSPAN5
